Paper: PMC9305325
Source: Rummagene, which extracts columns of genes from supplementary tables. Genes are given as human symbols even where the study used another organism, and not in the table's order.

Column: Table1.XLSX-diffentrtial_genes_expression_b-DEGs
Caption: Click here for additional data file
Genes (132): FAM209A, METRNL, LACTB, MCMDC2, TNN, C8orf33, BRDT, TBX5, TRIL, KLK7, IZUMO2, GULP1, DNAAF9, C14orf39, CARS1, SNTG2, EIF3J, CYP4B1, SLC25A29, NME1, GTPBP4, OR4F16, ASPHD2, VDR, PRRX2, PIK3C2B, BCAT1, TKTL1, SERHL2, PLEKHH1, SEC14L3, RAB42, HYPK, HS3ST3A1, ODAD1, LSM11, KCNK5, HLX, CCDC88C, GADD45A, SLAMF9, C3orf22, SBSN, STEAP1, HPX, NCAM1, PLEKHG3, CRACR2A, SHH, TRIM21, FNDC3B, LGALS4, SPATA12, ZNF761, LANCL3, MTMR9, LY96, ENTPD4, DSC1, AGTR1, CORIN, ERG28, SLC23A1, NNMT, LPL, RAB40AL, GLIPR1, SCTR, XDH, C16orf86, HS3ST3B1, C6, C2orf72, CA12, TPTE2, RAET1G, PLXNB1, POSTN, SLC41A2, GTF2H1, SLC7A8, CCL26, CLEC2B, CAPZA2, RAB3GAP2, RHAG, ANKRD1, WDR86, FASTKD2, DUSP7, PSMD13, FAM194C, SMAGP, BLOC1S6, TGM1, CD300H, SACK1E, CMTM2, AHRR, AGR3, MID1, TARBP1, GSG1, ADCYAP1R1, ACSL3, FOXH1, PARVB, SPINK1, SNX25, ADD1, ERP27, CXCL14, SAXO5, C19orf81, PPP1R3E, UGCG, KCNJ13, RGL4, EPAS1, TNFRSF19, OSR1, TOMM40, PCOLCE2, OSM, CDC42BPB, TRPC5, ELK3, DNAJC24, OR10H1, ZHX2, C11orf65, LIN7A
